Gene lists read by software from the paper's tables and supplementary files (Rummagene). Names were converted to human gene symbols, whatever the organism studied; row order is not kept.

Genes (677): ABCA3 ABCC3 ABHD2 ABRACL ACTG1 ACTN4 ADAR ADGRF1 ADIRF ADRB2 AGER AHNAK AHR AK1 AK2 AKAP13 AKAP9 ALDH1A1 ALDH2 ALDH3B1 ALDOA ALPL ANAPC11 ANKRD36C ANP32B AP1S1 APH1A APOC1 AQP1 AQP3 AQP4 AQP5 AREG ARFGEF3 ARHGDIB ARL5A ARPC1B ARPC3 ASAH1 ASCC2 ASPH ASRGL1 ASS1 ATP1A1 ATP1B1 ATP5IF1 ATP5MG ATP5PD AURKAIP1 B2M BBLN BCL7C BET1 BEX4 BID BNIP3 BST2 BTF3 BTG1 C19orf33 C19orf53 C1QA C1QB C1orf122 C2 C3 CA2 CACNA2D2 CADM1 CALM1 CAPN1 CAPN12 CAPS CARHSP1 CAT CAV1 CBX3 CCN1 CCN2 CCND1 CCT6A CD24 CD36 CD47 CD52 CD59 CD74 CD9 CDC42EP1 CDKN2A CDS1 CEACAM5 CEACAM6 CELF2 CES1 CFL1 CHCHD2 CHI3L1 CHLSN CHMP4B CIMAP1B CIRBP CKLF CLDN10 CLDN18 CLDN3 CLDN4 CLIC3 CLPTM1L CLU CNIH4 COA4 COL1A1 COX6B1 COXFA4L3 CP CPM CRABP2 CRIP2 CRTAC1 CSNK2B CSTB CTNNB1 CTSA CTSB CTSC CTSD CTSH CTTN CX3CL1 CXXC5 CYB5A CYBA CYCS CYP1B1 CYP4B1 CYSTM1 DAP DBI DHCR24 DLC1 DMBT1 DNTTIP1 DPP4 DRAM1 DSTN DUOX1 DUOXA1 DUS1L DUSP1 DUSP23 DUSP5 DUSP6 ECE1 EEF1B2 EEF1D EGR1 EIF1 EIF3H EIF3K EIF4EBP1 ELF3 ELOB ELOC EMP2 ENAH ENO1 ENY2 EPAS1 EPCAM EPHX1 EPS8 EREG ERG28 ERO1A ERRFI1 ETV4 ETV5 FABP4 FABP5 FAM162A FAM174A FAM3C FAM89B FASN FAU FBL FCER1G FGFR2 FGGY FLRT3 FOLR1 FOS FOXP1 FTH1 FXYD3 FXYD5 GADD45A GADD45B GADD45G GAPDH GAS6 GDF15 GFUS GGCT GKN2 GLS GNAS GOLM1 GPI GPX1 GPX3 GPX4 GSN GTF3A GUK1 H2AZ2 H3-3A HDGF HEBP2 HES1 HHIP HLA-A HLA-DPA1 HLA-DPB1 HLA-DRA HLA-DRB1 HMGA1 HMGB3 HMGCS1 HMGN1 HMGN3 HOMER3 HOPX HOXD1 HPGD HSD17B6 HSPB1 HSPE1 HSPH1 HYI ID1 ID2 ID3 ID4 IDI1 IER2 IER3 IFI16 IFI27 IFI44L IFI6 IFITM3 IFNGR2 IGFBP3 IGFBP4 IGFBP7 INSIG1 IRAK1 IRF1 IRF7 IRX3 ISG15 ITGA2 ITGA3 JPT1 JTB JUN JUNB JUND JUP KCNN4 KDELR2 KLF6 KPNB1 KRT10 KRT18 KRT19 KRT7 KRT8 LAD1 LAGE3 LAMP3 LAMTOR2 LAPTM4B LASP1 LCN2 LDAF1 LDHA LDHB LDLR LGALS3 LGALS3BP LGALS9 LIMCH1 LMNA LMO7 LPCAT1 LPP LRATD2 LRRC23 LRRC36 LRRC59 LRRFIP1 LRRK2 LSM2 LSM5 LSR LY6E LYZ MAL2 MAP3K13 MARCKSL1 MBOAT2 MDK MECOM MESP1 MET METTL26 MFSD2A MGP MGST1 MGST3 MID1IP1 MIDN MIF MMP7 MORF4L1 MPG MRPL12 MRPS12 MRPS16 MRPS21 MRPS31 MSMO1 MT-CO2 MT-CO3 MT-ND1 MUC1 MUC21 MX1 MX2 MYL9 MZT2A MZT2B N4BP2L2 NAA10 NAPSA NARF NAXE NBL1 NDRG1 NDUFAF8 NDUFB4 NDUFS5 NDUFS6 NDUFS8 NEBL NECAB1 NECTIN4 NEDD4L NENF NET1 NFATC3 NHP2 NICOL1 NKX2-1 NME1 NME4 NNMT NONO NPC2 NPEPPS NPM1 NPM3 NQO1 NRGN NTN4 NUCB2 NUPR1 OCIAD2 OST4 P3H2 P4HB PABPC1 PAFAH1B3 PAG1 PDCD5 PDCD6 PDE4C PDE4D PDIA4 PDZK1IP1 PEBP1 PEBP4 PFDN2 PGC PGK1 PHACTR2 PHLDA1 PHLDA2 PHLDA3 PID1 PKM PLA2G1B PLAAT3 PLAC8 PLAT PLAU PLAUR PLSCR1 PMEPA1 PMM1 PNISR PNRC1 POLR2F POLR2H POLR2J PON2 PON3 PPIA PPP1CA PPP1R14B PPP1R14C PPP1R1B PPP4C PRDX2 PRDX4 PRDX5 PRSS23 PSMA7 PSMB3 PSMD8 PSME2 PSMG3 PTGS2 PTMA PTMS PTTG1IP PYCR1 QSOX1 RAB13 RAB25 RAB34 RAB5IF RAC1 RACK1 RALA RAMP1 RASGRF1 RBM8A RGCC RGS10 RGS16 RHEB RHOC RHOD RNASE1 RNF181 RNF213 RNF7 RPL10 RPL10A RPL11 RPL12 RPL13 RPL13A RPL15 RPL18 RPL18A RPL19 RPL22 RPL22L1 RPL23 RPL23A RPL24 RPL27 RPL27A RPL28 RPL29 RPL3 RPL30 RPL31 RPL32 RPL34 RPL35 RPL35A RPL36 RPL36A RPL37 RPL37A RPL38 RPL39 RPL39L RPL7 RPL7A RPL8 RPLP0 RPLP2 RPS10 RPS11 RPS12 RPS13 RPS14 RPS15 RPS15A RPS16 RPS17 RPS18 RPS19 RPS2 RPS21 RPS23 RPS24 RPS25 RPS27 RPS27A RPS29 RPS3 RPS4X RPS5 RPS6 RPS7 RPS8 RTRAF S100A10 S100A11 S100A13 S100A16 S100A2 S100A6 S100A9 SARAF SAT2 SCD SCGB1A1 SCPEP1 SDC1 SEC11C SEC61G SECISBP2L SELENBP1 SELENOH SELENOP SERINC2 SERPINA1 SERPING1 SERPINH1 SEZ6L2 SFN SFTA2 SFTPA1 SFTPA2 SFTPB SFTPC SFTPD SGK1 SH3BGRL SH3BGRL3 SIPA1 SLC16A3 SLC22A31 SLC25A37 SLC25A39 SLC25A4 SLC25A6 SLC39A4 SLC39A8 SLC44A4 SLC52A2 SLC60A1 SLFN5 SLPI SMARCA5 SNF8 SNRPB SNRPE SNRPG SNU13 SOCS3 SOX4 SPAG7 SPATS2L SPINT1 SPINT2 SPTBN1 SQLE SQSTM1 SRD5A3 SRM SRSF5 SSR3 SSR4 ST14 STMN1 STMP1 SUB1 SULT1A1 SUMO2 SUMO3 SUPT4H1 SUSD2 SYNE1 SYNE2 SYNGR2 TACC1 TACC2 TAF10 TAGLN2 TALDO1 TANC2 TESC TFPI TFPI2 TGFBR2 TIMP1 TKT TM4SF1 TMC6 TMED3 TMEM123 TMEM125 TMEM134 TMEM147 TMEM167A TMEM243 TMEM54 TMPRSS4 TMSB10 TMSB4X TMT1A TNC TNFAIP2 TNFRSF12A TNFRSF21 TNFSF10 TNNC1 TOMM20 TPI1 TPM1 TPPP3 TRAF4 TRIP6 TSC22D1 TSPAN8 TTYH3 TUBA1A TUBB TUBB4B TXN TXNDC17 TXNRD1 TYMP TYROBP UBA52 UBALD2 UBB UBE2I UBL3 UPP1 UQCC2 UQCRH UTRN VAMP2 VAPA VEPH1 VMP1 VSIG2 WDR45B WFDC2 WIF1 YWHAE YWHAZ ZDHHC9 ZFP36 ZFP36L1 ZNF593
Column: 12885_2022_10317_MOESM4_ESM.xlsx-Two_groups-Supplementary_Table_2_List_of_differentially_expressed_genes_specific_to_malignant_lung_cancer_cells
Caption: cells of the tumor (tLung, tL/B, and mLN) and normal epithelial cells (nLung) (Fig. **2**)  Additional file 4: Supplementary Table 2. List of differentially expressed genes specific to malignant lung cancer cells

Genes (1185): ABCA3 ABCC3 ABHD12 ACAT1 ACP1 ACP5 ACTB ACTG1 ADAM15 ADAM9 ADGRF5 ADGRG1 ADIRF ADRB2 ADRM1 AFDN AGER AGR2 AGR3 AHI1 AK1 AKAP13 AKAP9 AKR1A1 AKR1B1 ALCAM ALDH1A1 ALDH2 ALDH3B1 ALDOA ALPL AMD1 ANK3 ANKRD12 ANP32B ANTKMT ANXA1 ANXA11 ANXA2 ANXA3 ANXA5 AOPEP AP1S1 AP3D1 AP3S1 APCDD1 APOC1 APRT AQP3 AQP4 AREG ARF1 ARFGEF3 ARID3A ARL6IP1 ARL6IP4 ARMC10 ARPC1A ARPC1B ARPC3 ARPC4 ARPC5L ARRDC3 ASAH1 ASAP1 ASPH ASPHD1 ASS1 ATF3 ATF4 ATG101 ATG12 ATP11A ATP1A1 ATP5F1B ATP5F1D ATP5IF1 ATP5MC2 ATP5MC3 ATP5ME ATP5MJ ATP6V0B ATP6V0E1 ATP6V1F AUP1 AURKAIP1 AVL9 AZGP1 B3GNT7 B4GALT1 B4GALT5 BAG3 BAIAP2 BBLN BCAM BCAT1 BCL6 BCL7C BCLAF1 BEX2 BEX3 BEX4 BID BIK BIRC3 BNIP3 BOP1 BRI3 BRK1 BSG BST2 BTF3 BTG1 BTG2 BUD31 BZW1 BZW2 C11orf96 C16orf89 C1QA C1QB C1orf122 C2 C4BPA CA2 CACNA2D2 CACYBP CADM1 CALD1 CALM1 CALR CALU CAMTA1 CAPN1 CAPN2 CARHSP1 CAT CAV2 CBX3 CCDC186 CCDC85B CCL20 CCM2 CCN1 CCN2 CCND1 CCNI CCNL1 CCT2 CCT5 CCT6A CCT8 CD164 CD24 CD302 CD36 CD44 CD47 CD52 CD55 CD59 CD74 CD81 CD9 CD99 CDC34 CDC42EP5 CDC50A CDCP1 CDH1 CDK16 CDK4 CDS1 CEACAM6 CEBPA CELF2 CENPV CERS4 CES1 CETN2 CFL1 CFLAR CH25H CHCHD10 CHCHD2 CHLSN CHMP2A CHP1 CIAO2B CIMAP1B CIRBP CISD2 CITED2 CKB CKLF CKS1B CLDN18 CLDN3 CLDN4 CLIC3 CLIC6 CLNS1A CLTB CLU CMC1 CNIH4 CNPY2 COA3 COA4 COL1A1 COMT COMTD1 COPZ1 COTL1 COX14 COX5A COX5B COX6C COX7A2 COXFA4L3 CP CPD CPEB4 CPM CRABP2 CRACR2B CREB3L1 CRIP1 CRIP2 CRTAC1 CSF1 CSF3R CSNK2B CST3 CSTB CTBP2 CTNNB1 CTSA CTSC CTSD CTSE CTSH CTSS CTTN CUEDC2 CXADR CXCL14 CXCL17 CXCL3 CXXC5 CYB5A CYB5R3 CYBRD1 CYC1 CYCS CYP4B1 CYSTM1 DAD1 DAP DBI DCAF13 DCXR DDA1 DDAH1 DDIT4 DDT DDX17 DDX24 DDX5 DGUOK DHCR24 DLC1 DMBT1 DMKN DNAJC12 DNAJC2 DNAJC5 DPM2 DRAM1 DRAP1 DSG2 DSP DSTN DTYMK DUOX1 DUOXA1 DUSP1 DUSP23 DUSP6 DUT EBNA1BP2 ECE1 ECHDC1 EEF1B2 EEF1D EEF2 EEIG1 EFHD2 EFNA5 EGFL7 EGR1 EI24 EID1 EIF1 EIF2AK1 EIF2AK4 EIF2S2 EIF3B EIF3E EIF3F EIF3H EIF3I EIF4EBP1 EIF6 ELK3 ELOC EMP1 EMP2 ENO1 ENOSF1 ENY2 EPAS1 EPCAM EPHX1 EREG ERG28 ERGIC1 ERO1A ESPN ESYT2 ETHE1 ETS2 ETV1 ETV5 EVA1A EVA1B EZR FABP4 FABP5 FAM120AOS FAM162A FAM174A FAM174C FAM177A1 FAM3C FAM89B FASN FASTK FAU FBL FBXO2 FBXO32 FBXW5 FCER1G FERMT1 FGFBP1 FGGY FHL2 FIBP FILIP1 FKBP4 FLNC FLRT3 FN1 FNIP2 FOLR1 FOS FOSB FOXA2 FOXO3 FOXP1 FTH1 FTL FXYD5 G0S2 G6PD GADD45B GADD45G GADD45GIP1 GAMT GAPDH GAS6 GCC2 GCLC GDF15 GFUS GGCT GIPC1 GKN2 GLRX3 GNA15 GNAQ GNAS GNB2 GOLM1 GORASP2 GPC1 GPX1 GPX3 GPX4 GTF3A GUK1 H1-0 H1-2 H2AC25 H2AC6 H2AZ2 HBEGF HDGF HDHD3 HEBP2 HES1 HES4 HEXIM1 HHIP HILPDA HINT1 HLA-DMA HLA-DMB HLA-DPA1 HLA-DPB1 HLA-DQA1 HLA-DQB1 HLA-DRA HLA-DRB1 HM13 HMGA1 HMGCS1 HMGN1 HMGN3 HNMT HNRNPA1 HOMER3 HOPX HSBP1L1 HSD17B4 HSD17B6 HSF1 HSP90AA1 HSPA1B HSPA6 HSPA8 HSPB1 HSPD1 HSPE1 HYAL2 HYCC1 ID1 ID2 ID3 ID4 IDI1 IDS IER2 IER5 IFI16 IFI27L2 IFITM2 IFITM3 IFNGR2 IFRD2 IFT27 IGFBP3 IGFBP7 IK IL13RA1 IL20RB IMPDH2 INSR INTS6 IRAK1 IRF2BP2 IRF7 IRX2 IRX3 ISG15 ITGB4 ITGB6 ITGB8 JPT1 JTB JUN JUNB KARS1 KCNJ15 KCNK1 KCNN4 KDELR2 KIF5B KLF4 KLF6 KPNB1 KRAS KRT10 KRT18 KRT19 KRT7 KRT8 KRTCAP3 KXD1 LAGE3 LAMP3 LAPTM4A LAPTM4B LARP1 LDAF1 LDHA LDLR LEMD1 LGALS1 LGALS3 LGALS3BP LGMN LIMCH1 LITAF LLPH LMNA LMO7 LPCAT1 LRIF1 LRRC36 LRRC59 LRRC8A LRRFIP1 LRRK2 LSM1 LSM10 LSM2 LSM4 LSM5 LSM7 LSM8 LSR LTAP1 LTBR LY6D LY6E LY96 LYN LYPLA1 LYPLA2 LYZ MACC1 MACF1 MAF1 MAFB MAFF MAFG MAGI3 MAL2 MANF MAP1B MAP2K2 MARCKSL1 MAST4 MB MBIP MBOAT2 MBOAT7 MCL1 MCM7 MCRIP2 MCTS1 MDH2 MDK MECOM MESP1 METRN METTL26 METTL5 METTL9 MFF MFSD2A MGAT4B MGST3 MID1IP1 MIF MLF2 MLPH MMP7 MORN2 MPC1 MPG MROH6 MRPL11 MRPL12 MRPL15 MRPL17 MRPL21 MRPL3 MRPL36 MRPL51 MRPS15 MRPS16 MRPS31 MRPS34 MRPS6 MSMO1 MT-ATP6 MT-ND1 MT-ND3 MT-ND4L MT-ND5 MT1E MT1X MT2A MTDH MTPN MTX2 MUC16 MUC4 MYDGF MYL12A MYL12B MYL9 MYLIP MYO1B MYOF MZT2A MZT2B NAA10 NABP2 NACA NANS NAP1L1 NAPA NAPRT NAPSA NAXE NBL1 NDRG1 NDUFAB1 NDUFAF8 NDUFB1 NDUFB10 NDUFB4 NDUFB5 NDUFB7 NDUFB9 NDUFS6 NDUFS8 NEDD4L NEDD8 NEDD9 NENF NEU1 NFE2L3 NFIA NFIC NFIX NFKBIA NFKBIZ NHERF2 NHP2 NHSL3 NICOL1 NINJ2 NKX2-1 NME1 NME4 NMU NNMT NONO NOP10 NOP53 NPC2 NPDC1 NPM1 NPM3 NQO1 NR2F6 NR4A1 NRGN NT5C3A NT5C3B NTHL1 NTN4 NUCKS1 NUCLEOLIN NUDT14 OAS1 OCIAD2 ODF2L OLA1 ONECUT3 OSTC P3H2 P4HB PABPC1 PAFAH1B3 PAICS PAIP1 PARK7 PAXX PCBD1 PCNP PCYOX1 PDAP1 PDCD5 PDCD6 PDE4D PDIA4 PDLIM2 PDLIM4 PDXK PDZK1IP1 PEBP4 PFDN2 PFDN4 PFKP PGAM1 PGC PGK1 PGLS PHB1 PHF14 PHIP PHLDA2 PHLDA3 PID1 PIGR PITX1 PKM PKN1 PKP3 PLA2G1B PLAAT3 PLAC8 PLAU PLD3 PLEC PLP2 PLPP2 PMAIP1 PMM1 PNISR PNRC1 POLD2 POLR2E POLR2H POLR2J PON2 POP7 PPA1 PPIA PPM1G PPP1CA PPP1CB PPP1CC PPP1R10 PPP1R14B PPP1R14C PPP1R15A PPP1R1B PPP1R35 PPP2R5A PPP4C PRDX1 PRDX4 PRDX5 PRELID1 PRELID3B PRKAR1A PRMT1 PROM2 PRR15L PRRG4 PRSS22 PRSS23 PRSS8 PSCA PSENEN PSMA1 PSMA7 PSMB2 PSMB3 PSMB4 PSMB7 PSMD4 PSMD7 PSMD8 PSMG3 PTBP1 PTMA PTP4A1 PTP4A2 PTPN13 PTTG1IP PYCARD PYCR1 R3HDM4 RAB10 RAB11A RAB25 RAB27B RAB2A RAB34 RAB5IF RAC1 RACK1 RAD23A RAD23B RALA RALBP1 RALY RAMP1 RAN RANBP1 RASGRF1 RBCK1 RBM25 RBX1 RCN1 RCN2 REEP6 REX1BD RGCC RGS10 RGS16 RGS2 RHBDD2 RHBDF2 RHEB RHOB RHOC RHOD RHOF RNASE1 RNASEH1 RND3 RNF213 RNF7 RPL10 RPL10A RPL11 RPL12 RPL13 RPL13A RPL14 RPL15 RPL18A RPL19 RPL21 RPL22 RPL22L1 RPL23A RPL24 RPL26 RPL27 RPL27A RPL28 RPL29 RPL30 RPL32 RPL35 RPL36 RPL36A RPL36AL RPL37 RPL37A RPL38 RPL39 RPL4 RPL41 RPL6 RPL7 RPL7A RPL8 RPL9 RPLP0 RPLP1 RPLP2 RPS10 RPS11 RPS12 RPS13 RPS14 RPS15 RPS15A RPS17 RPS18 RPS19 RPS2 RPS20 RPS21 RPS23 RPS24 RPS27A RPS29 RPS3 RPS3A RPS4X RPS5 RPS7 RPS8 RPS9 RPSA RSL1D1 RSL24D1 RTF1 S100A10 S100A11 S100A14 S100A16 S100A4 S100A9 S100P SACK1A SARAF SAT1 SAT2 SCD SCGB1A1 SCGB3A1 SCP2 SCPEP1 SDR16C5 SEC11A SEC61A1 SEC61G SECISBP2L SELENBP1 SELENOP SELENOW SEMA3A SEMA4A SERINC1 SERINC2 SERPINA1 SERPING1 SERPINH1 SERTAD1 SET SF3B5 SF3B6 SFN SFTA2 SFTPA1 SFTPA2 SFTPB SFTPC SFTPD SGMS2 SH3BGRL3 SH3BP5 SH3GL1 SHARPIN SHISA5 SHROOM3 SKAP2 SLBP SLC16A3 SLC25A39 SLC25A4 SLC25A6 SLC2A1 SLC2A4RG SLC35B1 SLC38A2 SLC39A8 SLC44A4 SLC4A11 SLC52A2 SLC5A3 SLC60A1 SLC6A8 SLC75A1 SLC7A5 SLPI SMARCA5 SMC3 SMDT1 SMIM30 SMS SNCG SNF8 SNRPA1 SNRPB SNRPD1 SNRPE SNRPG SNX25 SNX30 SOCS3 SOD2 SOD3 SON SORBS3 SOX4 SPAG9 SPATS2L SPINT1 SPRR1B SPTBN1 SPTSSA SQSTM1 SRD5A1 SRD5A3 SRGN SRM SRP72 SRSF5 SRSF9 SSB SSBP1 SSR3 SSR4 SSU72 ST14 ST3GAL1 ST3GAL4 STAP2 STAT3 STEAP1 STEAP2 STEAP4 STK24 STMN1 STOML2 STRA6 STRAP STUB1 STX10 SUB1 SULT1A1 SUMO3 SURF4 SUSD2 SVIL SYNE1 SYNE2 SYNGR2 TACC1 TAF10 TAF1D TALDO1 TATDN1 TBCA TBCB TC2N TCEA1 TCEA3 TCIM TFG TGFBR2 TGFBR3L TGM2 TIMCC TIMM10 TIMM13 TIMM17B TIMM8B TIMP1 TINAGL1 TK1 TKT TLE4 TLE5 TM4SF1 TMBIM1 TMBIM6 TMC6 TMC8 TMED10 TMED3 TMED4 TMED9 TMEM106B TMEM106C TMEM123 TMEM125 TMEM134 TMEM147 TMEM160 TMEM165 TMEM167A TMEM184A TMEM208 TMEM243 TMEM54 TMEM59 TMEM64 TMEM98 TMPRSS4 TMSB10 TMT1A TMUB1 TNFAIP2 TNFRSF12A TNNC1 TNNC2 TNNT1 TNRC6B TOB1 TOMM20 TOMM40 TOMM7 TPD52L2 TPI1 TPM3 TPM4 TPPP3 TRA2B TRAF4 TRAF7 TRAM1 TRIM2 TRIM47 TRIP6 TRIR TRMT112 TSC22D1 TSC22D3 TSC22D4 TSPAN1 TSPAN13 TSPYL1 TSR3 TSTD1 TUBA1A TUBA1B TUBA1C TUBB TUBB4B TWF1 TXN TXNDC17 TXNIP TXNL1 TXNL4A TXNRD1 TYROBP UBA52 UBB UBE2D2 UBE2E3 UBE2F UBE2H UBE2I UBE2M UBE2R2 UBE2S UBE2V2 UBL5 UBXN1 UFD1 UGDH UPP1 UQCR10 UQCRFS1 UQCRH UROS UTRN VAPA VDAC1 VDAC2 VEGFA VGLL4 VIM VPS28 VSTM2L WASF2 WDR45B WFDC2 WIF1 WNK1 WSB1 YBX1 YKT6 YPEL3 YWHAB YWHAG YWHAQ YWHAZ ZC3H15 ZDHHC18 ZDHHC9 ZFAND2A ZFP36 ZFP36L1 ZNF385B ZNF467 ZNF593 ZNF706 ZNHIT1
Column: 12885_2022_10317_MOESM4_ESM.xlsx-Two_groups-Unnamed_8

Genes (1151): ABCA3 ABCC3 ABHD2 ABRACL ACP1 ACP5 ACTB ACTG1 ACTR3 ADAM9 ADGRF1 ADGRF5 ADIRF ADM ADRB2 ADRM1 AGER AGR2 AGR3 AK1 AK2 AK4 AKAP13 AKAP9 AKR1B1 ALDH1A1 ALDH2 ALDH3B1 ALDOA ALPL AMD1 ANAPC11 ANAPC16 ANGPTL4 ANK3 ANKRD12 ANP32B ANTKMT ANXA2 ANXA5 AP1S1 AP2M1 AP2S1 AP3S1 APH1A APOC1 APOE AQP1 AQP3 AQP4 AQP5 AREG ARF1 ARFGEF3 ARHGDIB ARL4A ARL6IP1 ARLN ARPC1A ARPC1B ARPC3 ASAH1 ASPH ATOX1 ATP10B ATP1A1 ATP5F1B ATP5F1E ATP5IF1 ATP5MC2 ATP5MC3 AUP1 AURKAIP1 B2M BANF1 BBLN BCL6 BCL7C BEX2 BEX3 BEX4 BID BIRC3 BNIP3 BOLA3 BRK1 BST2 BTF3 BTF3L4 BTG1 BTG2 BZW1 C11orf96 C16orf89 C19orf33 C19orf53 C1GALT1 C1QA C1QB C1orf116 C1orf122 C2 C3 C4BPA C4BPB CA2 CACNA2D2 CADM1 CALD1 CALM1 CALR CALU CAMK2N1 CAMTA1 CANT1 CANX CAP1 CAPG CAPN1 CAPN13 CAPN8 CAPRIN1 CAPS CARD16 CARHSP1 CASP4 CAT CAV1 CAVIN3 CBX1 CBX3 CCDC167 CCDC69 CCDC85B CCL2 CCM2 CCN1 CCN2 CCND1 CCNG2 CCNI CCNJL CCNL1 CCT2 CCT3 CCT4 CCT5 CCT6A CCT8 CD36 CD44 CD52 CD55 CD63 CD81 CD9 CD99 CDC25B CDC42EP1 CDK4 CDKN2A CEACAM5 CEACAM6 CEBPA CEBPD CELF2 CERS4 CES1 CFL1 CHCHD2 CHI3L1 CHLSN CHMP4B CHP1 CHPF CHST15 CIB1 CIMAP1B CIRBP CISD2 CITED2 CKB CKLF CKS1B CLDN10 CLDN18 CLDN7 CLEC2B CLIC1 CLIC3 CLIC4 CLNS1A CLPTM1L CLTB CLU CMBL CMPK1 CMTM3 CNIH4 CNOT2 CNP CNPY2 COA4 COL1A1 COPZ1 CORO1B COX20 COX6B1 COX7A2L COXFA4L3 CP CPD CPE CPM CRABP2 CREB5 CRELD2 CRIP2 CRTAC1 CSF1 CSF3R CSNK1A1 CSNK2B CSTB CTDSP2 CTNNB1 CTNNBIP1 CTSA CTSB CTSC CTSD CTSE CTSH CTSS CXCL1 CXCL17 CXCL8 CYB5A CYBA CYBRD1 CYC1 CYCS CYP1B1 CYP4B1 CYSTM1 DAP DAPK1 DARS1 DBI DCTN2 DCUN1D5 DCXR DDAH2 DDIT4 DDOST DDT DDX17 DDX3X DDX5 DEK DHCR24 DHODH DLC1 DMBT1 DMKN DNAJB1 DNAJC3 DNM3 DNTTIP1 DPP4 DPP7 DPYSL3 DRAM1 DRAP1 DSP DSTN DTYMK DUOX1 DUOXA1 DUSP1 DUSP23 DUSP6 ECE1 ECHDC1 EEF1B2 EEF1D EFEMP1 EFNA1 EFNA5 EGLN3 EGR1 EHF EI24 EIF1 EIF2S2 EIF3E EIF3F EIF3H EIF3I EIF3M EIF4EBP1 EIF4G2 EIF6 ELOB ELOC EMB EMP2 EMP3 ENO1 ENY2 EPAS1 EPCAM EPHX1 EREG ERG28 ERGIC1 ERGIC2 ERGIC3 ERO1A ERRFI1 ETV5 EZR FAAP20 FABP4 FABP5 FAM162A FAM174C FAM3C FAM89B FASN FAU FBL FBP1 FBXO32 FCER1G FEZ2 FGFBP1 FGFR2 FGGY FHL2 FIBP FILIP1 FKBP1A FKBP2 FLNA FLOT1 FLRT3 FNDC3B FOLR1 FOS FOSB FOXA2 FOXP1 FSCN1 FTH1 FXYD3 FXYD5 G0S2 G6PD GABARAPL1 GADD45A GADD45B GADD45G GADD45GIP1 GALNT6 GAPDH GAS6 GCHFR GDI2 GFUS GGCT GKN2 GLCCI1 GLRX GLRX3 GMDS GNAQ GNAS GNB1 GOLM1 GPCPD1 GPI GPRC5A GPX1 GPX3 GSTA4 GSTP1 GTF3A GTF3C6 GUK1 H1-0 H2AZ1 H2AZ2 HDAC1 HDAC2 HEBP2 HES4 HEXIM1 HHIP HILPDA HINT1 HLA-A HLA-DMA HLA-DPA1 HLA-DPB1 HLA-DQA1 HLA-DRA HLA-DRB1 HM13 HMGA1 HMGA2 HMGB3 HMGCS1 HMGN1 HMGN3 HNRNPA1 HNRNPA3 HNRNPC HOPX HOXB2 HOXB3 HP HPGD HRAS HSD17B6 HSF1 HSP90AB1 HSP90B1 HSPA1B HSPA8 HSPB1 HSPD1 HSPE1 HSPH1 ID1 ID2 ID3 IDI1 IER2 IER3 IFI16 IFI27 IFI44 IFI44L IFI6 IFITM1 IFITM2 IFITM3 IFNGR2 IFT57 IGFBP3 IGFBP4 IGFBP7 IK IL33 ILF2 INSIG1 INSR INTS6 IRAK1 IRAK3 IRF7 IRX2 IRX3 ISG15 ISYNA1 ITGA1 ITGA2 ITGAV ITGB1BP1 ITGB4 ITM2B ITM2C JPT1 JTB JUN JUNB JUND KCNJ15 KCNN4 KDELR1 KDELR2 KDELR3 KHDRBS1 KLF6 KNOP1 KPNA2 KPNB1 KRT10 KRT15 KRT18 KRT19 KRT7 KRT8 LAD1 LAGE3 LAMP3 LAMTOR1 LAMTOR2 LASP1 LCN2 LDAF1 LDHA LDHB LDLR LGALS1 LGALS3BP LGALS9 LIMCH1 LLPH LMAN2 LMO3 LMO7 LPCAT1 LPP LRIG3 LRRC36 LRRC59 LRRK2 LSM1 LSM10 LSM2 LSM4 LSM5 LSR LTAP1 LTF LURAP1L LY6E LYPD1 LYPLA1 LYRM4 LYZ MACROH2A1 MAD2L2 MAL2 MAN2A1 MANF MAP1LC3A MAPK13 MAPRE1 MARCKS MARCKSL1 MBNL1 MBOAT2 MCRIP2 MCTS1 MCUB MDFI MDFIC MDH2 MDK MDM2 MEA1 METTL26 METTL5 METTL9 MFSD2A MID1IP1 MIF MMP7 MORN2 MPG MPZL2 MRPL11 MRPL12 MRPL15 MRPL17 MRPL33 MRPL36 MRPL37 MRPL51 MRPS10 MRPS12 MRPS15 MRPS16 MRPS30 MRPS31 MRPS34 MSMO1 MSRB1 MT-ATP6 MT-ND3 MT-ND5 MT1F MT1X MT2A MTCH2 MTDH MTHFD2 MUC1 MUC5B MX1 MYDGF MYL6B MYL9 MZT2A MZT2B N4BP2L2 NAA10 NABP2 NACA NAP1L1 NAPSA NARF NAXE NDRG1 NDUFAF8 NDUFB1 NDUFB10 NDUFS5 NDUFS6 NDUFS8 NECAB1 NEDD4L NEDD9 NEK6 NENF NFIX NFKBIA NFKBIZ NHERF1 NHERF2 NHP2 NICOL1 NKX2-1 NME1 NME4 NONO NPC2 NPDC1 NPM1 NPM3 NQO1 NQO2 NR2F1 NR4A1 NRP1 NSA2 NTN4 NUDT1 NUDT22 NUP107 NUP58 NUPR1 OAS1 OCIAD2 OLA1 OSMR OST4 OSTC P2RY6 P3H2 P4HB PA2G4 PABPC1 PAFAH1B3 PAICS PAIP1 PAM PARK7 PARP1 PCLAF PDAP1 PDCD5 PDCD6 PDE4D PDIA3 PDIA4 PDIA6 PDLIM1 PDLIM4 PDLIM5 PDZK1IP1 PEBP1 PEBP4 PELO PERP PFDN2 PFDN4 PFKP PFN1 PGAM1 PGC PGD PGK1 PGLS PGM2L1 PGP PHACTR2 PHB1 PHF14 PHLDA1 PHLDA2 PID1 PIGR PITX1 PKIB PKM PKP3 PLA2G1B PLAC8 PLAT PLAU PLAUR PLD3 PLEC PLLP PLOD1 PLOD2 PLP2 PLPP2 PLPP5 PLSCR1 PLTP PMAIP1 PMEPA1 PMM1 PNKD PNRC1 POLE4 POLR2G POLR2H POLR2J POMP PON2 PPA1 PPDPF PPIA PPIB PPIC PPM1G PPP1CA PPP1CB PPP1R14B PPP1R14C PPP1R15A PPP1R18 PPP2R5A PPP4C PRDX2 PRDX4 PRDX5 PRELID1 PRKAR1A PRSS23 PSENEN PSMA1 PSMA2 PSMA7 PSMB2 PSMB3 PSMB4 PSMB8 PSMB9 PSMD4 PSMD8 PSME2 PSMG3 PTGES3 PTGS2 PTMA PTP4A1 PTPN13 PTTG1 PXMP4 PYCARD PYCR1 QPCT RAB10 RAB13 RAB1A RAB32 RAB34 RAB5C RAB5IF RABGAP1L RAC1 RACK1 RALA RAMP1 RAN RANBP1 RAP1B RASGRF1 RBCK1 RBM8A RCN1 REEP3 RER1 RGCC RGS10 RGS16 RGS17 RHEB RHOBTB2 RHOC RHOD RHOV RNASE1 RNF181 RNF187 RNF7 ROMO1 RPL10 RPL10A RPL11 RPL13 RPL13A RPL14 RPL15 RPL17 RPL18A RPL19 RPL22 RPL23A RPL27 RPL27A RPL28 RPL29 RPL3 RPL30 RPL35 RPL35A RPL36 RPL36A RPL37 RPL37A RPL38 RPL39 RPL39L RPL4 RPL41 RPL7 RPL7A RPL8 RPLP0 RPLP2 RPN2 RPS10 RPS13 RPS14 RPS15 RPS15A RPS16 RPS18 RPS19 RPS19BP1 RPS2 RPS21 RPS23 RPS25 RPS27A RPS3 RPS3A RPS4X RPS5 RPS7 RPS8 RPS9 RPSA RRAD RSL1D1 RTN3 RTRAF S100A10 S100A11 S100A16 S100A2 S100A4 S100A6 S100A8 S100A9 SACK1A SAT2 SCARB2 SCD SCGB1A1 SCGB3A1 SCGB3A2 SCOC SDF2L1 SDF4 SDR16C5 SEC61A1 SEC61G SECISBP2L SEL1L3 SELENBP1 SELENOH SELENOM SELENOP SEMA4A SEMA4B SERBP1 SERINC2 SERP1 SERPINA1 SERPINB1 SERPING1 SERPINH1 SERTAD1 SF3B6 SFN SFTA2 SFTPA1 SFTPA2 SFTPB SFTPC SFTPD SGMS2 SGPP2 SH3BGRL3 SH3GLB1 SHISA3 SIGIRR SIPA1 SLC16A3 SLC25A36 SLC25A37 SLC25A39 SLC2A1 SLC34A2 SLC35C1 SLC35E3 SLC39A4 SLC39A8 SLC3A2 SLC52A2 SLC67A1 SLIRP SLPI SMAD1 SMCO4 SMIM14 SMIM15 SMPDL3B SMS SNF8 SNRNP25 SNRPB SNRPC SNRPD1 SNRPD2 SNRPE SNRPF SNRPG SNX25 SNX6 SOD3 SON SOX4 SPATS2 SPATS2L SPCS2 SPDEF SPINK5 SPINT1 SPINT2 SPP1 SPSB1 SQLE SQSTM1 SRD5A1 SRD5A3 SRM SRP19 SRP72 SRP9 SRPK1 SRSF5 SRSF9 SSBP4 SSR1 SSR2 SSR3 SSR4 SSRP1 SSU72 ST14 ST3GAL1 ST3GAL4 STARD10 STAT1 STEAP1 STEAP4 STMN1 STMN3 STOML2 STRAP STUB1 SUB1 SULF1 SULT1A1 SUMO1 SUMO2 SUMO3 SUPT4H1 SUSD2 SYNE1 SYNE2 SYNGR2 TACC1 TACC2 TAF9 TAGLN2 TALDO1 TARS1 TBCA TCEA1 TCEA3 TCIM TFAP2A TFF3 TFG TFPI TGFBR2 TGM2 TIMCC TIMP1 TIMP3 TK1 TKT TM4SF1 TMBIM4 TMED2 TMED3 TMED9 TMEM106C TMEM123 TMEM125 TMEM134 TMEM147 TMEM14A TMEM14B TMEM150C TMEM165 TMEM167A TMEM176A TMEM176B TMEM183A TMEM243 TMEM258 TMEM45A TMEM45B TMEM54 TMPRSS2 TMPRSS4 TMSB10 TMSB4X TMT1A TNC TNFRSF12A TNFRSF21 TNFSF10 TNIP1 TNNC1 TNNT1 TNS1 TOB1 TOMM20 TOMM22 TOMM40 TOX3 TPI1 TPM3 TPM4 TPPP3 TRA2B TRAPPC3 TRIM2 TRIM47 TRIP6 TRMT112 TRPM8 TSC22D1 TSFM TSHZ2 TSPAN1 TSPAN4 TSPAN5 TSPAN8 TSR3 TSTD1 TUBA1A TUBA1B TUBA1C TUBB TUBB4B TXN TXNDC17 TXNIP TYMP TYROBP UBA52 UBB UBE2B UBE2C UBE2D2 UBE2D3 UBE2E3 UBE2F UBE2I UBE2L6 UBE2S UBL3 UBTD1 UBXN1 UGDH UPP1 UQCC2 UQCC3 UQCC5 UQCRH UQCRQ UTRN VAMP2 VAMP5 VAPA VDAC1 VDAC2 VEPH1 VIM VKORC1 VMP1 VSIG2 VWA1 WDR45B WDR54 WEE1 WFDC2 WFDC3 WIF1 WWC3 XBP1 XPOT YBX1 YEATS4 YIF1A YKT6 YWHAB YWHAG YWHAQ YWHAZ ZC3H15 ZFP36 ZFP36L1 ZNF385B ZNF593 ZNF706 ZNHIT1
Column: 12885_2022_10317_MOESM4_ESM.xlsx-Two_groups-Unnamed_16

Paper: PMC9673386 (part 1 of 2)
